Source: Rummagene, which extracts columns of genes from supplementary tables. Genes are given as human symbols even where the study used another organism, and not in the table's order.

Genes (6): MKX, THBS4, TNC, SCX, DCN, TNMD
Column: DataSheet1.docx-0-Abbreviation

Paper: PMC11658981
